Paper: PMC8176244
Gene lists read by software from the paper's tables and supplementary files (Rummagene). Names were converted to human gene symbols, whatever the organism studied; row order is not kept.

Column: jcav12p4025.nxml--Gene_symbol
Caption: proportional hazard regression model analysis revealed that the prognostic gene signature contained the following **1**  Prognostic value of the 13 genes in the GC patients of the TCGA cohortHR (95% CI)LINC01094CKMT2LUMPSCATFF1FAPVCANFEN1CTHRC1CDC6PRRX1EFNA4PMEPA1
Genes (12): CDC6, CKMT2, CTHRC1, EFNA4, FAP, FEN1, LUM, PMEPA1, PRRX1, PSCA, TFF1, VCAN
